Paper: PMC8656035 (part 2 of 2)
Gene lists read by software from the paper's tables and supplementary files (Rummagene). Names were converted to human gene symbols, whatever the organism studied; row order is not kept.

Column: 40001_2021_613_MOESM2_ESM.docx-42-SRPX
Caption: identified SNP and Indel to investigate their genomic locations and variation information (Additional file **2**)  Additional file 2: Table S2. Raw molecular data
Genes (51): SHROOM4, RPGR, ARMCX4, HUWE1, STAG2, BRWD3, SMC1A, CLCN5, SRPX2, GPR173, RBM10, ZNF157, ADGRG4, FOXO4, OCRL, APEX2, ATRX, ALG13, TFE3, ZNF711, AWAT2, FGF16, LRCH2, RNF128, MAGED2, THOC2, UPRT, SPIN2B, HDAC6, AMOT, NAP1L2, TAF1, ZXDB, TAF7L, ERCC6L, TENM1, GRIA3, ARMCX1, JADE3, FAM133A, GPR174, IQSEC2, RP2, ZCCHC12, ZBTB33, COL4A6, GPRASP1, MOSPD1, C1GALT1C1, SATL1, FRMPD3

Column: 40001_2021_613_MOESM2_ESM.docx-43-GPR112
Caption: identified SNP and Indel to investigate their genomic locations and variation information (Additional file **2**)  Additional file 2: Table S2. Raw molecular data
Genes (40): CIROZ, PGD, SLC45A1, F8, PANK4, BGN, PRDM2, SPEN, TP73, CDK11A, SRY, PHF13, MORN1, ADGRG4, MTOR, NECAP2, GPR50, MAMLD1, VGLL1, SPATA21, CA6, ZNF185, MEGF6, GPR157, BRS3, IL9R, FLNA, DKC1, FHAD1, PLEKHG5, DISP3, CASZ1, SZRD1, RBMX, ESPN, PRAMEF11, AFF2, PRAMEF4, VPS13D, CAMTA1

Column: 40001_2021_613_MOESM2_ESM.docx-44-PADI6
Caption: identified SNP and Indel to investigate their genomic locations and variation information (Additional file **2**)  Additional file 2: Table S2. Raw molecular data
Genes (51): UBR4, USP24, SCP2, RPS8, COL16A1, GJA9, LDLRAD2, DAB1, EMC1, SLC9A1, FYB2, C1orf50, EIF4G3, YARS1, CEP85, MTFR1L, GJB3, ATPAF1, ELOA, LUZP1, SPOCD1, UBXN11, LRP8, SYTL1, TFAP2E, ACTL8, EPB41, HIVEP3, SZT2, C8B, PATJ, HPDL, THRAP3, EXTL1, AGBL4, OSBPL9, CSF3R, NUDC, USP48, EIF3I, TMCO4, CC2D1B, S100PBP, CATSPER4, MACF1, PABPC4, EFCAB14, ARID1A, MYOM3, ZNF683, ZMYM4

Column: 40001_2021_613_MOESM2_ESM.docx-45-INADL
Caption: identified SNP and Indel to investigate their genomic locations and variation information (Additional file **2**)  Additional file 2: Table S2. Raw molecular data
Genes (47): ANP32E, GSTM5, PHTF1, SLC35A3, CA14, IFI44, CLCA4, PKN2, NBPF12, MCL1, HENMT1, STRIP1, PIGK, TBX15, BCL9, ABCD3, OVGP1, ROR1, AKNAD1, HORMAD1, AMY2B, LEPR, MOV10, CLCC1, MIER1, TGFBR3, RPRD2, ANKRD35, WDR3, L1TD1, SYDE2, IL12RB2, DNAJC6, H2BC21, PTGFRN, GBP7, HS2ST1, PDE4DIP, AK5, SORT1, PTPN22, NOTCH2, KANK4, DOCK7, HAO2, ADAMTSL4, PSRC1

Column: 40001_2021_613_MOESM2_ESM.docx-46-ARNT
Caption: identified SNP and Indel to investigate their genomic locations and variation information (Additional file **2**)  Additional file 2: Table S2. Raw molecular data
Genes (47): ZNF687, GLMP, CD1C, TCHHL1, ITLN1, HSD17B7, NUF2, FCRL1, GPATCH4, RFX5, FCRL3, NIT1, PGLYRP4, TPM3, ADAMTS4, RGS4, LCE1D, SETDB1, MEF2D, BCAN, FCRLA, FCRL2, LCE1F, BGLAP, MUC1, LCE1C, OR6K3, KHDC4, MEX3A, PKLR, AQP10, CCDC190, DEDD, GATAD2B, ISG20L2, DENND4B, ASH1L, PYHIN1, LMX1A, MINDY1, HSPA6, INSRR, C1orf56, SEMA6C, TCHH, PYGO2, LCE4A

Column: 40001_2021_613_MOESM2_ESM.docx-47-BLZF1
Caption: identified SNP and Indel to investigate their genomic locations and variation information (Additional file **2**)  Additional file 2: Table S2. Raw molecular data
Genes (43): SOX13, AXDND1, RASAL2, PRG4, PIGR, FMO1, ACBD6, YOD1, RC3H1, SMG7, ZBED6, SLC45A3, PIK3C2B, QSOX1, HMCN1, SELL, IGFN1, KIF14, IL20, DNM3, PLEKHA6, PLA2G4A, MYOG, LGR6, SYT2, RNF2, TMEM81, ZC3H11A, UBE2T, IPO9, KDM5B, F13B, PRRC2C, TOR1AIP2, LAMC1, CACNA1S, XPR1, NAV1, CFH, PAPPA2, SERPINC1, REN, INAVA

Column: 40001_2021_613_MOESM2_ESM.docx-48-CR1
Caption: identified SNP and Indel to investigate their genomic locations and variation information (Additional file **2**)  Additional file 2: Table S2. Raw molecular data
Genes (41): TP53BP2, LAMB3, CENPF, SMYD3, FAM89A, PARP1, MTR, CDC42BPA, EPHX1, GARIN4, OBSCN, OR2L8, PRSS38, WDR26, ANGEL2, PLXNA2, ADSS2, HHIPL2, RAB3GAP2, CEP170, EDARADD, DISP1, TSNAX, BROX, KIF26B, IARS2, OR14A16, USH2A, RYR2, HEATR1, GNG4, COQ8A, SIPA1L2, SUSD4, ACBD3, MIA3, TRIM17, GPR137B, URB2, DNAH14, LYST

Column: 40001_2021_613_MOESM2_ESM.docx-49-OR2M5
Caption: identified SNP and Indel to investigate their genomic locations and variation information (Additional file **2**)  Additional file 2: Table S2. Raw molecular data
Genes (45): APOB, HPCAL1, XDH, COLEC11, PLB1, PRKD3, MSH6, MBOAT2, SRBD1, OR2M3, BIRC6, EMILIN1, LTBP1, CLIP4, PLEKHH2, GALNT14, OR2T35, MFSD2B, NRXN1, PFN4, PCARE, SMC6, RMDN2, SOS1, EIF2B4, ALK, MRPL33, THUMPD2, OSR1, LPIN1, ZNF692, OR2T10, EPCAM, SLC35F6, OR2M4, ALLC, CYP1B1, FKBP1B, ABCG5, THADA, OR2T4, NBAS, GEN1, OTOF, QPCT

Column: 40001_2021_613_MOESM2_ESM.docx-50-NRXN1
Caption: identified SNP and Indel to investigate their genomic locations and variation information (Additional file **2**)  Additional file 2: Table S2. Raw molecular data
Genes (43): XPO1, REL, BCL11A, CYP26B1, ALMS1, FER1L5, TBC1D8, SEMA4F, TPRKB, PROM2, POLR1A, MRPL35, VWA3B, AFF3, SEMA4C, MEIS1, PTCD3, MAP4K4, SNRNP200, DQX1, EIF2AK3, C2orf78, ELMOD3, SH2D6, TGOLN2, LIPT1, SPTBN1, ZNF514, CCT4, FAM178B, SMYD5, GKN1, AAK1, GCFC2, KCMF1, CEP68, EIF5B, B3GNT2, PCYOX1, DOK1, ETAA1, DGUOK, KDM3A

Column: 40001_2021_613_MOESM2_ESM.docx-51-IL1R2
Caption: identified SNP and Indel to investigate their genomic locations and variation information (Additional file **2**)  Additional file 2: Table S2. Raw molecular data
Genes (45): GCC2, RGPD4, IL36A, CCDC138, FBLN7, GRB14, CKAP2L, WDR33, NR4A2, ZC3H6, TGFBRAP1, MYO7B, ANAPC1, MCM6, RIF1, LRP1B, R3HDM1, NCKAP5, TANC1, COBLL1, TMEM37, PKP4, LCT, ZEB2, SCN1A, LRP2, NEB, TUBA3D, CNTNAP5, GPD2, FMNL2, SCTR, G6PC2, SCN2A, AMER3, ZRANB3, UGGT1, NXPH2, PRPF40A, MBD5, ERCC3, KIF5C, BUB1, SCN7A, EDAR

Column: 40001_2021_613_MOESM2_ESM.docx-52-KLHL23
Caption: identified SNP and Indel to investigate their genomic locations and variation information (Additional file **2**)  Additional file 2: Table S2. Raw molecular data
Genes (30): MPP4, ASNSD1, HECW2, ZNF804A, ALS2, AOX1, FAM171B, NRP2, RFTN2, KLF7, SP3, METAP1D, STRADB, TTN, PGAP1, MAP3K20, SGO2, SPATS2L, SLC40A1, BMPR2, INO80D, KCTD18, OSBPL6, CWC22, FSIP2, CALCRL, PDE11A, IFT70A, GAD1, PARD3B

Column: 40001_2021_613_MOESM2_ESM.docx-53-UNC80
Caption: identified SNP and Indel to investigate their genomic locations and variation information (Additional file **2**)  Additional file 2: Table S2. Raw molecular data
Genes (50): CNTN4, USP40, SERPINE2, COL4A4, HJURP, SLC6A6, SH3BP4, SP140L, SPATA3, TRIP12, COL6A3, PLCL2, DOCK10, KIF1A, IRS1, ANKMY1, DGKD, CUL3, MOGAT1, AGAP1, ABCB6, FGD5, CXCR2, LRRFIP1, SPHKAP, THAP4, GIGYF2, ATG16L1, FANCD2, SP100, PASK, IQSEC1, FARP2, SMARCAL1, BHLHE40, UGT1A1, LRRN1, METTL6, FARSB, COL4A3, ATIC, ZNF142, PER2, SETD5, FBLN2, TRNT1, ANKRD28, TNS1, BTD, JAGN1

Column: 40001_2021_613_MOESM2_ESM.docx-54-KAT2B
Caption: identified SNP and Indel to investigate their genomic locations and variation information (Additional file **2**)  Additional file 2: Table S2. Raw molecular data
Genes (43): GOLGA4, DNAH12, PRKAR2A, SETD2, DHX30, GORASP1, CLASP2, MAP4, DENND6A, RBM5, COL7A1, TOPAZ1, CAMP, DNAH1, KIF15, GLYCTK, TTC21A, BSN, C3orf62, TOP2B, CCDC66, PLXNB1, AZI2, SUSD5, PBRM1, SLC26A6, CELSR3, GLT8D1, PDE12, TRANK1, TMIE, XIRP1, RAD54L2, ZCWPW2, ELP6, CCDC71, RPL14, TGFBR2, CACNA1D, ARPP21, HIGD1A, USP4, IHO1

Column: 40001_2021_613_MOESM2_ESM.docx-55-DNASE1L3
Caption: identified SNP and Indel to investigate their genomic locations and variation information (Additional file **2**)  Additional file 2: Table S2. Raw molecular data
Genes (46): MAGI1, WDR5B, ARHGAP31, IQCB1, LMOD3, GCSAM, EEFSEC, ALCAM, ZBTB20, GTF2E1, NIT2, SNX4, CCDC14, NECTIN3, CASR, ZXDC, SPICE1, CFAP92, PARP14, ABHD10, SLC15A2, EPHA6, UROC1, FAM107A, POLQ, MYH15, ATXN7, RYBP, RIOX2, GUCA1C, C3orf22, DPPA4, ROBO1, ROBO2, SLC35A5, LSAMP, MYLK, PLXNA1, TOMM70, EPHA3, MUC13, HCLS1, CCDC191, CIP2A, CCDC54, FRMD4B

Column: 40001_2021_613_MOESM2_ESM.docx-56-IFT122
Caption: identified SNP and Indel to investigate their genomic locations and variation information (Additional file **2**)  Additional file 2: Table S2. Raw molecular data
Genes (42): PLSCR4, PIK3R4, CCNL1, P2RY13, RASA2, TMCC1, NPHP3, AMOTL2, MRPL3, PLCH1, PCOLCE2, ESYT3, NCK1, SLC9A9, TNFSF10, TRH, ERICH6, PLS1, PRKCI, SLCO2A1, CEP63, TTC14, CPB1, SUCNR1, ZIC4, MED12L, CP, SLC2A2, IFT122, RNF13, TMEM108, TOPBP1, OTOL1, AADAC, PIK3CA, TRPC1, IGSF10, MECOM, NEK11, RBP1, TBL1XR1, PPP2R3A

Column: 40001_2021_613_MOESM2_ESM.docx-57-LAMP3
Caption: identified SNP and Indel to investigate their genomic locations and variation information (Additional file **2**)  Additional file 2: Table S2. Raw molecular data
Genes (46): PROM1, FAM193A, KIAA0232, UVSSA, FGFBP2, SH3BP2, ATP10D, CLCN2, EVC, LCORL, N4BP2, BEND4, RFC4, RGS12, LIMCH1, ABLIM2, ADD1, ADGRA3, CLDN1, CC2D2A, STX18, PDS5A, PIGX, RFC1, ATP13A5, SLC49A3, PTTG2, SEL1L3, SENP5, RUBCN, RNF212, CLDN16, APOD, MUC4, DVL3, GRK4, NCAPG, TLR1, PGM2, SH3TC1, HS3ST1, ZNF721, ZNF141, ABCF3, HTT, ZBED11

Column: 40001_2021_613_MOESM2_ESM.docx-58-CORIN
Caption: identified SNP and Indel to investigate their genomic locations and variation information (Additional file **2**)  Additional file 2: Table S2. Raw molecular data
Genes (46): EMCN, HERC6, CFAP299, CENPE, GNRHR, PPM1K, KDR, AFP, AIMP1, NAP1L5, SDAD1, RASGEF1B, ENPEP, NUP54, FRAS1, ANKRD17, PRKG2, UGT2A2, DSPP, HTN3, AFF1, UGT2B7, ABRAXAS1, UGT2A3, SRP72, SPATA18, PTPN13, ARHGEF38, UGT2B28, SHROOM3, NPFFR2, SEC31A, MTTP, UGT2B15, TXK, SCARB2, ARHGAP24, HERC5, CENPC, NPNT, RUFY3, ATOH1, PPAT, GK2, HELQ, SLC9B2

Column: 40001_2021_613_MOESM2_ESM.docx-59-ALPK1
Caption: identified SNP and Indel to investigate their genomic locations and variation information (Additional file **2**)  Additional file 2: Table S2. Raw molecular data
Genes (43): GATB, TLR3, KLHL2, CDKN2AIP, FAM149A, BRD9, TLR2, AADAT, CPE, GALNT7, BBS7, ARHGAP10, METTL14, ZNF827, DDX60L, SH3RF1, FAT4, ICE1, PCDH10, TIGD4, DCHS2, BLTP1, PLEKHG4B, NAF1, MAML3, FAT1, HSPA4L, LPCAT1, ANKRD50, PLK4, RXFP1, RAB33B, SLC7A11, KLKB1, SNX25, NDNF, FGG, PCDH18, ANK2, SEC24D, TLL1, SYNPO2, ADAMTS16

Column: 40001_2021_613_MOESM2_ESM.docx-60-MTRR
Caption: identified SNP and Indel to investigate their genomic locations and variation information (Additional file **2**)  Additional file 2: Table S2. Raw molecular data
Genes (42): GFM2, CDH10, CTNND2, PTGER4, FBXO4, AP3B1, NLN, PDE4D, PDZD2, LNPEP, PARP8, ADGRV1, FGF10, IL7R, NUP155, ANKRD55, ARRDC3, NNT, UGT3A1, ERBIN, PRDM9, MYO10, TARS1, PTCD2, RASA1, ADAMTS12, DNAH5, LIFR, IPO11, ANKH, ZSWIM6, CMYA5, ZFYVE16, UGT3A2, OXCT1, TRIO, PPWD1, C5orf22, RAD17, ANKRD31, RICTOR, EGFLAM

Column: 40001_2021_613_MOESM2_ESM.docx-61-CHD1
Caption: identified SNP and Indel to investigate their genomic locations and variation information (Additional file **2**)  Additional file 2: Table S2. Raw molecular data
Genes (51): PDGFRB, MACIR, HDAC3, PCDHA10, PCDHGA9, DIAPH1, APC, PCDHA11, FBXO38, IL13, PCDHGC5, TMEM232, PCDHGC3, TCOF1, GM2A, ACSL6, TIGD6, ANXA6, PCDHGA8, IK, FAT2, PCDHGB6, DDX46, PPP2CA, DMXL1, LARS1, PHAX, PAM, LRRTM2, MATR3, PCDHB1, SLC27A6, PCDHGB2, JADE2, CHSY3, AFF4, PCDHGC4, PCDHB11, EPB41L4A, YTHDC2, FCHSD1, SPATA24, SLC36A2, RBM27, PCDHGA1, PRR16, ARAP3, NMUR2, SLC36A3, PITX1, PRDM6

Column: 40001_2021_613_MOESM2_ESM.docx-62-LARP1
Caption: identified SNP and Indel to investigate their genomic locations and variation information (Additional file **2**)  Additional file 2: Table S2. Raw molecular data
Genes (47): DDAH2, SAPCD1, GTF2H4, CYFIP2, ZFP62, SH3PXD2B, ZKSCAN8, EFCAB9, TRIM26, MSH5, DOK3, SLC22A23, KIF13A, NSD1, SYCP2L, TCF19, MAK, FAXDC2, FOXI1, GCNT2, OR2H2, ZFP57, OR2B2, ABCF1, ZSCAN12, TRIM38, MAS1L, C2, PRP4K, POM121L2, HAVCR2, TRIM10, MDC1, H4C12, LY6G6F, FAF2, CARMIL1, OR11A1, PPP1R10, PAK1IP1, PHACTR1, PRRC2A, NFKBIL1, MAPK9, TENM2, H3C12, OR2J2

Column: 40001_2021_613_MOESM2_ESM.docx-63-DXO
Caption: identified SNP and Indel to investigate their genomic locations and variation information (Additional file **2**)  Additional file 2: Table S2. Raw molecular data
Genes (50): DAXX, SMAP1, DST, RAB44, NOTCH4, AGER, NFKBIE, DNAH8, PGK2, STK38, ZNF318, BRD2, EYS, KHDRBS2, SLC35B2, TFAP2B, EEF1A1, GCLC, DLK2, KCTD20, AARS2, CLPSL2, MYO6, FOXP4, ITPR3, KCNQ5, LRRC1, BMP5, CYP21A2, TRERF1, BTNL2, PPARD, CDC5L, UBR2, TNXB, MDFI, VEGFA, PHIP, LMBRD1, LRFN2, VPS52, C6orf132, CPNE5, BRPF3, OGFRL1, PEX6, FRS3, CUL7, OOEP, TTBK1

Column: 40001_2021_613_MOESM2_ESM.docx-64-TTK
Caption: identified SNP and Indel to investigate their genomic locations and variation information (Additional file **2**)  Additional file 2: Table S2. Raw molecular data
Genes (50): CCDC170, PRSS35, USP45, TRAF3IP2, PNISR, IL22RA2, BACH2, MRPL18, COQ3, EYA4, FHL5, LAMA2, CDC40, CEP162, GJA1, AKAP12, ARFGEF3, ADGRG6, TSPYL4, REV3L, TUBE1, HIVEP2, ZNF292, ZBTB24, L3MBTL3, GJB7, STX11, SLC2A12, TBPL1, SLC35A1, AHI1, WASF1, MDN1, SMPD2, FBXO5, CLDN20, SNAP91, TRDN, MCM9, SIM1, LAMA4, BCLAF1, NOX3, CASP8AP2, DSE, HEBP2, FAM184A, CALHM5, ORC3, CDK19

Column: 40001_2021_613_MOESM2_ESM.docx-65-PDE10A
Caption: identified SNP and Indel to investigate their genomic locations and variation information (Additional file **2**)  Additional file 2: Table S2. Raw molecular data
Genes (44): NACAD, RBAK, STK31, TNRC18, MEOX2, COL28A1, NT5C3A, THSD7A, WDR27, USP42, FASTKD4, ZNF107, TMED4, DACT2, HECW1, BBS9, ANLN, GSDME, LFNG, PRKAR1B, ADCYAP1R1, THBS2, PDE1C, SDK1, MIOS, AFDN, NPC1L1, POLM, CPVL, NPSR1, COBL, INTS1, CCR6, NPVF, TBP, CREB5, DNAH11, SPMIP4, PMS2, AOAH, BMPER, NUP42, FIGNL1, PRPS1L1

Column: 40001_2021_613_MOESM2_ESM.docx-66-ZNF117
Caption: identified SNP and Indel to investigate their genomic locations and variation information (Additional file **2**)  Additional file 2: Table S2. Raw molecular data
Genes (45): SLC26A3, HIP1, NRCAM, TBL2, DNAJC2, NAMPT, ZSCAN21, POP7, BAZ1B, LIMK1, MUC17, PLOD3, CACNA2D1, CYP3A7, TMEM243, TRRAP, SDHAF3, SGCE, AUTS2, SAMD9, MLXIPL, VKORC1L1, CFTR, RELN, CDK6, PPP1R3A, SEMA3C, ANKIB1, ELAPOR2, PPP1R9A, SLC26A5, ZNF655, SPDYE3, WNT2, MOGAT3, RFC2, GAL3ST4, ABCB1, NAT16, COL1A2, ADAM22, SAMD9L, POR, ATXN7L1, PCLO

Column: 40001_2021_613_MOESM2_ESM.docx-67-CTTNBP2
Caption: identified SNP and Indel to investigate their genomic locations and variation information (Additional file **2**)  Additional file 2: Table S2. Raw molecular data
Genes (46): BRAF, SLC7A2, KLHDC10, NUB1, FGF20, PTPRZ1, MICU3, AKR1D1, DLC1, PRAG1, IQUB, CREB3L2, RBM28, SPAM1, ERI1, SND1, ZC3HAV1L, TSPAN12, CRYGN, SHH, AGK, FLNC, NOM1, OR2A12, EZH2, ASIC3, LRRC4, SOX7, TBXAS1, ABCB8, TRPV5, CSMD1, ABCF2, TMEM139, GARIN1A, PTPRN2, SPAG11B, CHRM2, FSCN3, TNKS, WDR91, KMT2C, AGAP3, KCNH2, EPHB6, CPA1

Column: 40001_2021_613_MOESM2_ESM.docx-68-FAM160B2
Caption: identified SNP and Indel to investigate their genomic locations and variation information (Additional file **2**)  Additional file 2: Table S2. Raw molecular data
Genes (43): RHOBTB2, FSBP, ADAM9, ANK1, VPS13B, WWP1, TEX15, CSPP1, WRN, MATN2, ADAM32, PTK2B, ZFHX4, RGS22, TM2D2, PREX2, LOXL2, TACC1, ADAM2, LYN, STK3, CALB1, BRF2, TTI2, SNX16, TNFRSF10A, CA2, TPD52, INTS8, PDP1, PTDSS1, NIPAL2, DUSP26, RIPK2, FAM110B, CHMP7, KIF13B, ST18, ZNF395, POTEA, RBIS, ZBTB10, NRG1

Column: 40001_2021_613_MOESM2_ESM.docx-69-FBXO43
Caption: identified SNP and Indel to investigate their genomic locations and variation information (Additional file **2**)  Additional file 2: Table S2. Raw molecular data
Genes (44): PUF60, GPAA1, ZFP41, JRK, FBXO43, UBR5, TONSL, ARHGAP39, EIF3E, COLEC10, RIMS2, TSNARE1, SLC1A1, LYNX1, CYRIB, FREM1, SPATC1, ATAD2, LURAP1L, CSMD3, RLN1, EFR3A, ZFPM2, NFIB, FER1L6, ZHX1, MROH1, TBC1D31, COL14A1, PTPRD, DCAF13, RLN2, PKHD1L1, BRD10, PTK2, TRAPPC9, TOP1MT, SMARCA2, ASAP1, DMRT2, SLC33A2, NTAQ1, ERMP1, CPSF1

Column: 40001_2021_613_MOESM2_ESM.docx-70-FREM1
Caption: identified SNP and Indel to investigate their genomic locations and variation information (Additional file **2**)  Additional file 2: Table S2. Raw molecular data
Genes (42): MLLT3, CEP78, SPAG8, DNAJB5, STOML2, UNC13B, PRKACG, SPATA31C1, TRPM6, SPATA31A3, AOPEP, SIT1, FOCAD, GDA, ATOSB, NFIL3, SMU1, UBQLN1, SLC24A2, IARS1, TUT7, RORB, DAPK1, TRPM3, AQP3, BICD2, ZNF510, NPR2, SPTLC1, PRUNE2, RUSC2, NTRK2, CA9, OR2S2, TLE1, ASPN, FRMPD1, SEMA4D, HAUS6, SYK, HRCT1, ZNF484

Column: 40001_2021_613_MOESM2_ESM.docx-71-CCDC180
Caption: identified SNP and Indel to investigate their genomic locations and variation information (Additional file **2**)  Additional file 2: Table S2. Raw molecular data
Genes (49): ZDHHC12, CYLC2, CCDC180, COL27A1, PTPN3, BBLN, RC3H2, AKNA, TMEM38B, GARNL3, ASTN2, STXBP1, INVS, CORO2A, ZNF462, FKBP15, SLC25A25, NR4A3, TDRD7, CDK5RAP2, GOLGA2, USP20, HEMGN, ZBTB6, GRIN3A, TNC, ENDOG, SVEP1, RGS3, CIZ1, ABL1, ABCA1, ACTL7B, FKTN, HSDL2, GPR107, PAPPA, ZER1, OR13C5, PALM2AKAP2, C9orf43, ANP32B, BAAT, CTNNAL1, TGFBR1, KIF12, OR1B1, HSPA5, SPTAN1

Column: 40001_2021_613_MOESM2_ESM.docx-72-NUP214
Caption: identified SNP and Indel to investigate their genomic locations and variation information (Additional file **2**)  Additional file 2: Table S2. Raw molecular data
Genes (37): PTCHD3, UCN3, ARHGAP21, PARD3, MCM10, SOHLH1, AGPAT2, SEPHS1, TTF1, ITGA8, SFMBT2, SEC16A, CELF2, PRKG1, SKIDA1, MKX, TUBAL3, MASTL, PLXDC2, GATA3, DIP2C, KIAA1217, WDFY4, PNPLA7, WASHC2C, BEND7, SVIL, AGAP6, ANK3, CCNY, DIPK1B, ADARB2, GRIN1, USP6NL, ZFAND4, SLC16A9, TASOR2

Column: 40001_2021_613_MOESM2_ESM.docx-73-ANK3
Caption: identified SNP and Indel to investigate their genomic locations and variation information (Additional file **2**)  Additional file 2: Table S2. Raw molecular data
Genes (48): PSD, PDZD7, TACR2, PLAC9, IDE, CDHR1, USP54, HKDC1, SIRT1, SEMA4G, SLF2, TLX1, VCL, SRGN, AP3M1, LGI1, CYP26A1, KCNMA1, VDAC2, UNC5B, ENTPD7, RGR, WAPL, RRP12, IFIT1B, MINPP1, JMJD1C, CCAR1, CEP55, HERC4, LCOR, HNRNPH3, CWF19L1, KAT6B, ANK3, CHCHD1, ALDH18A1, SLIT1, GBF1, FFAR4, SEC24C, SEC31B, OGA, SLC16A12, SORBS1, SFXN3, BTAF1, HPS1

Column: 40001_2021_613_MOESM2_ESM.docx-74-CALHM3
Caption: identified SNP and Indel to investigate their genomic locations and variation information (Additional file **2**)  Additional file 2: Table S2. Raw molecular data
Genes (45): TACC2, SORCS1, VENTX, GRK5, ABRAXAS2, ADAM12, OR52A5, FGFR2, MKI67, DCHS1, IKZF5, DPYSL4, OR10A4, OSBPL5, NLRP14, CPXM2, OR52J3, TRIM66, PPFIBP2, MUC5B, CTBP2, C10orf120, TMEM9B, PTPRE, PAOX, ACADSB, CCDC186, XPNPEP1, DNHD1, TPP1, LMO1, ABLIM1, OR52N5, OR52W1, PDCD4, SBF2, OR51E2, DOCK1, OR51B5, WDR11, NHLRC2, ENO4, DCLRE1A, UBQLN3, C11orf21

Column: 40001_2021_613_MOESM2_ESM.docx-75-SBF2
Caption: identified SNP and Indel to investigate their genomic locations and variation information (Additional file **2**)  Additional file 2: Table S2. Raw molecular data
Genes (41): HTATIP2, CTR9, DEPDC7, SLC5A12, PTPRJ, LRRC55, C11orf91, BBOX1, CNOT12, CYP2R1, GALNT18, TTC17, CELF1, CD44, PRDM11, AGBL2, NAV2, MICAL2, OR5AK2, ABCC8, OTOG, METTL15, DKK3, ZNF408, OR4X1, MUC15, ACCS, ZBED5, NUCB2, NELL1, SERGEF, OR5W2, CKAP5, DGKZ, BTBD10, LRRC4C, API5, SAAL1, TCP11L1, BDNF, AMBRA1

Column: 40001_2021_613_MOESM2_ESM.docx-76-TMX2
Caption: identified SNP and Indel to investigate their genomic locations and variation information (Additional file **2**)  Additional file 2: Table S2. Raw molecular data
Genes (50): OR5B17, MS4A6A, CPT1A, FERMT3, FADD, RPS6KB2, CYB561A3, TMEM109, RAD9A, RAB3IL1, PCNX3, SPTBN2, OR9Q2, HNRNPUL2, KLC2, CARNS1, NPAS4, TM7SF2, EEF1G, SLC29A2, PPP1CA, NUMA1, OR10Q1, SPDYC, BAD, FAM111B, ACY3, SAXO4, ARAP1, IGHMBP2, BTBD18, SIPA1, CCDC87, RASGRP2, SYVN1, SHANK2, PITPNM1, ANKRD13D, TUT1, TBC1D10C, GLYAT, KMT5B, CDC42BPG, CTNND1, MS4A14, SPINDOC, SF3B2, TMX2, PATL1, CHKA

Column: 40001_2021_613_MOESM2_ESM.docx-77-ARHGEF17
Caption: identified SNP and Indel to investigate their genomic locations and variation information (Additional file **2**)  Additional file 2: Table S2. Raw molecular data
Genes (51): USP35, SIAE, SIK2, MMP13, NXPE2, JAML, SORL1, TRPC6, TRIM77, OR8B4, IL10RA, PCF11, RSF1, CCDC83, CEP295, UBE4A, MAML2, PRCP, KLHL35, ROBO3, EMSY, NPAT, MSANTD4, ARHGAP42, MMP1, BLID, VWA5A, SYTL2, GRAMD1B, OR10G8, ARHGEF17, ANKK1, SIK3, BCL9L, ARHGAP20, PAK1, DNAJB13, FUT4, KDM4E, REXO2, TSKU, ATM, DPAGT1, ZC3H12C, TYR, FAM76B, MMP27, CLNS1A, PPME1, MMP10, DYNC2H1

Column: 40001_2021_613_MOESM2_ESM.docx-78-EI24
Caption: identified SNP and Indel to investigate their genomic locations and variation information (Additional file **2**)  Additional file 2: Table S2. Raw molecular data
Genes (49): FAR2, NOP2, CLEC4E, KCNA1, SLC2A3, LMO3, CDON, TAS2R31, HEBP1, RPUSD4, ANO2, SPSB2, KIF21A, FOXJ2, BICD1, ITPR2, ARHGAP32, MED21, CD163L1, DCP1B, WNK1, PRDM10, CLEC9A, CCDC77, VWF, ATN1, FLI1, C1RL, TSPAN9, NECAP1, EPS8, RIMKLB, KLRF1, ST8SIA1, FAM90A1, CLEC2D, IGSF9B, CAPRIN2, NTF3, DDX11, ZNF384, CCND2, GRIN2B, PIK3C2G, ERC1, USP5, CD69, YBX3, TAS2R42

Column: 40001_2021_613_MOESM2_ESM.docx-79-KIF21A
Caption: identified SNP and Indel to investigate their genomic locations and variation information (Additional file **2**)  Additional file 2: Table S2. Raw molecular data
Genes (43): MAP3K12, SPRYD3, OR6C6, GALNT6, KMT2D, OR6C68, KANSL2, OR10A7, ERBB3, SP1, MYO1A, TIMELESS, ESYT1, TMPRSS12, PUS7L, KRT2, SMARCD1, SPATS2, SENP1, ITGA5, KRT71, ITGA7, SLC39A5, STAT2, NEMP1, AQP6, CCNT1, TNS2, PRICKLE1, REDIC1, NCKAP5L, PCED1B, ASB8, OR6C3, FMNL3, LRRK2, ESPL1, CSRNP2, FAM186A, KRT79, ATF7, NPFF, LETMD1

Column: 40001_2021_613_MOESM2_ESM.docx-80-SHMT2
Caption: identified SNP and Indel to investigate their genomic locations and variation information (Additional file **2**)  Additional file 2: Table S2. Raw molecular data
Genes (46): SVOP, C12orf56, LUM, MVK, MYF6, KNTC1, TPCN1, VPS33A, SART3, GLI1, R3HDM2, ANAPC5, MED13L, CCDC60, LYZ, NAA25, RASSF9, SH2B3, CCDC62, PTPRB, MDM2, NEDD1, PPTC7, HPD, PHLDA1, PTPRQ, ATP2A2, STAC3, PLXNC1, ARL1, KITLG, SCYL2, BEST3, ZC3H11D, NAV3, ACACB, HECTD4, UTP20, HIP1R, SYCP3, LGR5, DENR, TRHDE, CEP290, CCT2, KSR2

Column: 40001_2021_613_MOESM2_ESM.docx-81-MPHOSPH9
Caption: identified SNP and Indel to investigate their genomic locations and variation information (Additional file **2**)  Additional file 2: Table S2. Raw molecular data
Genes (37): ALOX5AP, ZNF891, GJB2, ALG5, ERICH6B, NCOR2, TPTE2, P2RX2, SERTM1, CDK8, DDX55, LRRC63, SMAD9, FRY, N4BP2L1, FREM2, KBTBD6, BRCA2, PARP4, PDS5B, EP400, FAM216B, NAA16, B3GLCT, ZNF268, MED4, WASF3, POSTN, GPALPP1, DNAH10, MPHOSPH8, HMGB1, VWA8, ATP8A2, SACS, CPAP, FLT1

Column: 40001_2021_Article_613.nxml--Gene_name
Caption: Six mutant genes, including AGRN, ACOT**1**  The protein changes of 25 genesAGRNACOT13NM_001160094: exon4: c.G226T: p. D76YADCY4HEATR5APTGER2ADAM21ABCA2NM_212533: exon9: c.C1135T: p. Q379XATICATP6V1AFLVCR1GLI3GLRA1NM_000171: exon9:c.C1324T: p. R442CNM_001146040: exon9:c.C1348T: p. R450CGPR143HBS1LNM_006620: exon16: c.A1888T: p. K630XINSL3NM_005543: exon1: c.148dupC: p. R50fsMUTYHNCF4NM_013416: exon3:c.C178T: p. R60CPKD1NM_001009944: exon39:c.C11257T: p. R3753WPRMT8RPS6KA4NM_001300802: exon7: c.G755A: p.R252QNM_001318361: exon7: c.G566A: p. R189QNM_003942: exon7: c.G755A: p. R252QSBDSSCN11ASND1SUPT5HUSH2A
Genes (25): NCF4, USH2A, ABCA2, ADCY4, SBDS, GPR143, RPS6KA4, ACOT13, FLVCR1, PKD1, SND1, AGRN, ATIC, PRMT8, GLI3, PTGER2, SUPT5H, ATP6V1A, SCN11A, HBS1L, HEATR5A, GLRA1, MUTYH, INSL3, ADAM21
